Paper: PMC7644755
Gene lists read by software from the paper's tables and supplementary files (Rummagene). Names were converted to human gene symbols, whatever the organism studied; row order is not kept.

Column: 41467_2020_19378_MOESM11_ESM.xlsx-SuppData_7_genes_BV_magma-Unnamed_1
Caption: to genes, using positional mapping, eQTL mapping, and chromatin interaction mapping as implemented in FUMA2**7**  Supplementary Data 7
Genes (69): AJUBA, AKT3, AMHR2, ARHGAP27, ARIH2, ARL17B, ATP5MK, CAPG, CCND2, CDK6, CENPW, CRHR1, CYP17A1, ELMOD3, ERBB3, FOXO3, FRZB, GRB10, GTF3C1, HAUS4, HBEGF, HMGA2, HRC, HSPE1-MOB4, INA, KANSL1, KATNIP, KMT2D, LRRC37A, LRRC49, MAP3K12, MAPT, MCCD1, MEPCE, MOB4, MPHOSPH9, MTRFR, NCKAP1, NSF, NYAP1, PCGF6, PDCD11, PILRA, PITPNM2, PLCG1, PLEKHM1, PRKAG1, PRKAR2A, PRMT5, PRR13, PTEN, RAB5B, RBM23, RILPL2, RPS26, SF3B1, SLC25A20, SP1, SPPL2C, STH, SUOX, TAF5, TGOLN2, TSC22D4, USP19, WBP1L, WNT3, ZCWPW1, ZHX3

Column: 41467_2020_19378_MOESM17_ESM.xlsx-SuppDat_13_overlap_genes_BV_INT-Unnamed_1
Caption: MAGMA (ngenes = 24), resulting in 92 unique overlapping genes (Fig. 3e–f; Supplementary Data **13**)  Supplementary Data 13
Genes (92): ABCB9, ACTR1A, ARHGAP27, ARIH2, ARL17A, ARL17B, ARL6IP4, ARMC2, AS3MT, ATP1B3, ATP5MK, B3GNT4, BORCS7, CCDC62, CCHCR1, CD164, CDK2AP1, CENPW, CEP57L1, CRHR1, DBF4B, DCAKD, DDR1, DDX55, DENR, EFTUD2, EIF2B1, ERBB3, FBXL15, FLOT1, FOXO3, FZD2, GCN1, GJC1, GOSR2, GTF2H3, GTF3C6, HBEGF, HLA-B, HLA-C, IER3, INA, KANSL1, KMT2D, KMT5A, KNTC1, LRRC37A, LRRC37A2, MAPT, MPHOSPH9, MTRFR, NSF, NT5C2, OGFOD2, PCBP2, PITPNM2, PLEKHM1, POU5F1, PPIL6, PRKAG1, PRKAR2A, PSORS1C1, REV3L, RILPL2, RPF2, RPLP0, RPRML, SBNO1, SESN1, SF3B1, SFXN2, SLC25A20, SLC60A2, SLC68A1, SLK, SMPD2, SNRNP35, SOBP, SPATA32, SPPL2C, STH, SUFU, TBKBP1, TBX21, TCF19, TCTN2, TFDP2, TRIM8, USP19, VARS2, VPS37B, WNT3

Column: 41467_2020_19378_MOESM12_ESM.xlsx-SuppData_8_genes_previous-Unnamed_3
Caption: To gain insight into which genes may be involved in BV, we mapped the 46**8**  Supplementary Data 8
Genes (103): AGPAT1, AKT3, APOLD1, ATF6B, ATP1B2, BTNL2, C2, C4A, C4B, CCND2, CD68, CDKN1B, CENPW, CFB, CRHR1, CYP21A2, CYS1, DNAH2, DXO, EFNB3, EGFL8, EHMT2, EIF4A1, FKBP9, FKBPL, FOXO3, FXR2, GMNC, GPR19, GPSM3, GRHL1, GRN, HINT3, HLA-B, HLA-C, HLA-DOB, HLA-DQA1, HLA-DQA2, HLA-DQB1, HLA-DQB2, HLA-DRA, HLA-DRB1, HLA-DRB5, HMGA2, HSPA1B, IGF1, INA, KANSL1, KBTBD2, KLF11, MAPT, MICA, MPDU1, MXI1, NCOA7, NELFE, NEU1, NOTCH4, NSF, NT5C3A, PBX2, PCGF6, PDCD11, PLEKHM1, POLR2A, PPT2, PRRT1, PSMB8, PSMB9, RETSAT, RNF146, RNF5, RRM2, RSPO3, SAT2, SBNO1, SDCCAG8, SENP3, SHBG, SKIC2, SLC35G6, SLC44A4, SMNDC1, SOX15, STH, TAF5, TAP1, TAP2, TCF7L1, TGOLN2, TIGAR, TNFSF12, TNFSF12-TNFSF13, TNFSF13, TNXB, TP53, TRMT11, TSBP1, WHR1, WNT3, WRAP53, ZBTB12, ZBTB4

Column: 41467_2020_19378_MOESM9_ESM.xlsx-SuppData_5_ExNS_BV-Unnamed_11
Caption: components (PCs). Within the UKB data, we identified 3,610 genome-wide significant (GWS; P < **5**)  Supplementary Data 5
Genes (13): ARHGAP27, CDKN1B, CRHR1, FRZB, KANSL1, MAPT, PPT2, SBNO1, SPPL2C, STH, TCF7L1, TGOLN2, WBP1L

Column: 41467_2020_19378_MOESM8_ESM.xlsx-SuppData_4_Func_annot_BV-nearest_Gene
Caption: of BV, estimated through linkage disequilibrium score regression (LDSC21; Methods), was 35.3% (SE = **4**)  Supplementary Data 4
Genes (78): ABCB9, AGER, AIF1, AKT3, AMHR2, ARHGAP27, ARL17B, ATP1B3, ATP5MC2, BAG6, BTNL2, C2, CCND2, CDK2AP1, CDK6, CDKN1B, CENPW, CNNM2, CRHR1, CYP17A1, CYP21A2, DDAH2, ERBB3, FKBPL, FOXO3, FRZB, GPSM3, GRB10, HLA-DQA1, HLA-DRA, HLA-DRB1, HLA-DRB5, HMGA2, IKZF4, INA, KANSL1, KMT5A, LY6G5B, LY6G5C, MAP3K12, MAPT, MPHOSPH9, MTRFR, NCKAP1, NOTCH4, NSF, NT5C2, PCBP2, PCGF6, PDCD11, PITPNM2, PLEKHM1, PRR13, PRRC2A, PRRT1, PTEN, RAB5B, RETSAT, RILPL2, RNF5, RPEL1, RPS26, RSPO3, SBNO1, SLC44A4, SP1, SP7, SUOX, TAF5, TARBP2, TCF7L1, TFDP2, TGOLN2, TNXB, TRMT11, TSBP1, WBP1L, WNT3

Column: 41467_2020_19378_MOESM10_ESM.xlsx-SuppData_6_genes_BV_FUMA-Gene; 41467_2020_19378_MOESM10_ESM.xlsx-SuppData_6_genes_BV_FUMA-Unnamed_2
Caption: To gain insight into which genes may be involved in BV, we mapped the 4**6**  Supplementary Data 6
Genes (311): AAAS, ABCB9, ABHD16A, ACBD4, ACTR1A, ADSS2, AGER, AGPAT1, AIF1, AKT3, AMHR2, ANKRD52, APOF, APOLD1, APOM, ARHGAP27, ARL17A, ARL17B, ARL3, ARL6IP4, ARMC2, AS3MT, ATAD1, ATF6B, ATF7, ATOH8, ATP1B3, ATP5F1B, ATP5MC2, ATP5MK, ATP6V1G2, B3GNT4, BAG6, BAZ2A, BECN1, BLOC1S1, BORCS7, BRD2, BTNL2, C2, C2orf68, C4A, C4B, C6orf47, C6orf58, CALCOCO1, CALHM2, CAPG, CCDC62, CCHCR1, CCND2, CD164, CD63, CDC27, CDK2, CDK2AP1, CDK6, CDKN1B, CENPW, CEP170, CEP57L1, CFB, CHML, CLIC1, CNNM2, CNPY2, COQ10A, CRHR1, CS, CSNK2B, CYP17A1, CYP21A2, DBF4B, DCAKD, DDAH2, DDR1, DDX39B, DDX55, DENR, DNAJC14, DUSP19, DXO, ECHDC1, EFTUD2, EGFL8, EGFR, EHMT2, EIF2B1, ELMOD3, ERBB3, ESYT1, FAM133B, FBXL15, FH, FIGNL1, FKBPL, FLOT1, FMNL1, FOXO3, FRZB, FZD2, GATAD1, GCN1, GDF11, GGCX, GJC1, GK5, GLS2, GNLY, GOSR2, GPANK1, GPR19, GPSM3, GRB10, GSTO1, GTF2H3, GTF2H4, GTF3C6, GTSF1, HEPACAM2, HEXIM2, HINT3, HLA-B, HLA-C, HLA-DMA, HLA-DMB, HLA-DOA, HLA-DOB, HLA-DPA1, HLA-DQA1, HLA-DQA2, HLA-DQB1, HLA-DQB2, HLA-DRA, HLA-DRB1, HLA-DRB5, HMGA2, HSD17B6, HSPA1A, HSPA1B, HSPA1L, IER3, IKZF1, IKZF4, IL23A, INA, ITGA7, ITGB7, KANSL1, KMO, KMT5A, KNTC1, KRIT1, KRT1, KRT6C, LEMD3, LRRC37A, LRRC37A2, LSM2, LST1, LTA, LTB, LY6G5B, LY6G5C, LY6G6C, MAP3K12, MAPT, MAT2A, MCCD1, MDC1, MDM2, MICA, MICB, MIP, MMP19, MPHOSPH9, MPIG6B, MSH5, MTCL3, MTRFR, MUC21, MUC22, MYG1, MYL6, MYL6B, NABP2, NCKAP1, NCR3, NELFE, NEU1, NFKBIL1, NMT1, NOTCH4, NPFF, NSF, NT5C2, NUP35, OGFOD2, ORMDL2, PA2G4, PAN2, PARP11, PBX2, PCBP2, PCGF6, PDCD11, PFDN5, PITPNM2, PLEKHM1, PMEL, POU5F1, PPIL6, PPM1H, PPT2, PRIM1, PRR13, PRRC2A, PRRT1, PSMB8, PSMB9, PSME3, PSORS1C1, PSORS1C2, PTEN, RAB5B, RARG, RBM48, RBMS2, RDH5, RETSAT, REV3L, RILPL2, RNF181, RNF41, RNF5, RNF7, RPEL1, RPF2, RPL41, RPLP0, RPRML, RPS26, RSPO3, SAMD9, SAMD9L, SAPCD1, SARNP, SBNO1, SDCCAG8, SESN1, SFXN2, SH2D6, SH3PXD2A, SKIC2, SLC39A5, SLC44A4, SLC60A2, SLC61A1, SLC68A1, SLK, SMARCC2, SMPD2, SNRNP35, SOBP, SP1, SP6, SP7, SPATA32, SPPL2C, SPRYD4, STAT2, STH, SUFU, SUOX, TAF5, TAP1, TAP2, TARBP2, TBC1D30, TBKBP1, TBX21, TCF19, TCF7L1, TCTN2, TFDP2, TGOLN2, TIGAR, TIMELESS, TMEM150A, TNF, TNXB, TRIM8, TRMT11, TSBP1, TUBB, USP39, VAMP5, VAMP8, VARS1, VARS2, VPS37B, VPS50, VWA7, WBP1L, WHR1, WIF1, WNT3, WNT9B, ZBTB12, ZBTB18, ZC3H10

Column: 41467_2020_19378_MOESM13_ESM.xlsx-SuppData_9_lookup_OMIM_BV-Gene
Caption: in Man database34 (OMIM). We identified 143 monogenic disorders caused by high-penetrance mutations in 8**9**  Supplementary Data 9
Genes (88): AAAS, AKT3, AMHR2, ARL3, ARMC2, ATAD1, ATOH8, BTNL2, C2, C4A, C4B, CCND2, CD164, CDK6, CDKN1B, CFB, CNNM2, CYP17A1, CYP21A2, EFTUD2, EGFR, EIF2B1, ELMOD3, ERBB3, FH, FRZB, FZD2, GATAD1, GGCX, GOSR2, HBEGF, HLA-C, HLA-DQA1, HLA-DQB1, HLA-DRB1, HMGA2, IKZF1, ITGA7, KANSL1, KATNIP, KMT2D, KRIT1, KRT1, KRT6C, LEMD3, LTA, MAPT, MDM2, MIP, MMP19, MPIG6B, MSH5, MTRFR, NCR3, NEU1, NFKBIL1, NT5C2, PLEKHM1, PSMB8, PSMB9, PTEN, RDH5, RPEL1, RPS26, SAMD9, SAMD9L, SDCCAG8, SF3B1, SKIC2, SLC25A20, SLC39A5, SLC44A4, SMARCC2, SOBP, SP7, STAT2, SUFU, SUOX, TAP1, TAP2, TBX21, TCTN2, TNF, TNXB, TUBB, VARS2, WNT3, ZBTB18
